Gene lists read by software from the paper's tables and supplementary files (Rummagene). Names were converted to human gene symbols, whatever the organism studied; row order is not kept.

Genes (519): AAAS, ABAT, ABCA5, ABCB7, ABCD1, ABHD4, ABHD8, ABLIM2, ACLY, ACP2, ACVR1, ADA, ADAMTS17, ADAMTSL3, ADAR, ADM, AEBP2, AGAP6, AGPAT3, AGPAT5, AIMP2, AJM1, AKAP12, AKT1S1, ALG14, ALG2, ALG6, AMIGO1, AMY2A, ANAPC7, ANGPT1, ANKRD1, ANKRD13A, ANKRD31, ANKRD33B, ANKRD36, ANKRD39, ANKRD45, ANP32A, APOO, ARFGEF3, ARFRP1, ARMC6, ARMC7, ASPH, ATF4, ATL2, ATP6V0D1, ATP6V1E1, ATXN2L, BAG4, BBC3, BCL6, BICRA, BOD1, BRD3, BRWD1, BSDC1, BTC, C12orf43, C14orf93, C15orf62, C16orf96, C17orf58, C1D, C1orf116, CACNB1, CACTIN, CARS1, CBLN3, CCDC112, CCDC7, CCND3, CD96, CD99, CD99L2, CDCA7, CDCA7L, CDH6, CDK18, CDPF1, CELF1, CHCHD2, CHCHD4, CHMP2A, CHST3, CIAO1, CINP, CISD1, CITED2, CLASRP, CLIP2, CLPX, CLSTN3, CNOT10, CNOT4, COL1A1, COL21A1, COL25A1, COQ2, COTL1, CPEB2, CRABP2, CRAT, CRIM1, CUL3, CUL9, CWC22, CXCL14, CXCL16, CYP2C8, CYP2J2, CYSRT1, DAP3, DBNL, DCK, DCUN1D5, DDX21, DHX30, DIABLO, DKK3, DLGAP4, DNAJB5, DNAJC2, DNAJC28, DNAJC30, DNAJC4, DNASE2, DNMBP, DPP3, DPYSL3, DUOX1, DYSF, EFEMP1, EFHC2, EFNB3, EFS, EGLN3, EHBP1, EIF1B, EIF3B, EIF3I, EIF4H, ELF4, ELOVL6, ENO3, ENSA, EPB41L4A, EPHB1, ESF1, EXD2, FAM120A, FAM209B, FAM241A, FAM89B, FAN1, FASTKD1, FBLN5, FBLN7, FEN1, FER, FGR, FOXD4L5, FOXJ3, FPGS, FRAT2, FRMD8, FRZB, FTH1, FUCA1, GALNT2, GBP1, GBP2, GFI1, GGA1, GINS3, GJC1, GMEB1, GMPPA, GNPAT, GNPDA1, GPAT4, GPATCH1, GPATCH11, GPN3, GPR132, GPR3, GPX4, GRB2, GXYLT1, GYS2, H2AZ1, H4C13, HACE1, HAGHL, HAL, HAPLN3, HENMT1, HINFP, HMGN2, HMGXB4, HMOX2, HS3ST3B1, HS6ST1, HSP90AB1, HSPA8, HTRA2, IDUA, IFI27L2, IFIH1, IFT56, IGF2BP2, IGSF10, IL1RN, IL6, IMMT, IMPACT, ING1, IQGAP2, IRAK3, IRF6, IRF7, ISCU, ISL2, ITGA3, JTB, JUP, KANSL3, KCTD1, KCTD15, KIF1B, KLHL11, KLHL17, KLRC3, KRT80, LACTB, LAMB3, LARS2, LBH, LCE1E, LRATD2, LRRC37A3, LRRC8A, LTA4H, LUC7L, LUC7L2, LYSMD1, MAF, MAFA, MAP3K8, MAP4K4, MAPK1, MAU2, MBD6, MCUR1, METAP1, METTL23, METTL6, METTL9, MFGE8, MFN2, MGARP, MIMS1, MINDY3, MIPEP, MMS19, MNAT1, MND1, MOCS3, MRPL15, MRPL4, MRPL48, MRPS18A, MRPS25, MRPS28, MSH2, MTHFS, MTNAP1, MX1, MXD4, MYCL, MYL6, MYL9, MYLK, MYLK4, NAA50, NAPA, NAXD, NDUFAF6, NDUFB2, NDUFB3, NDUFV2, NFIB, NGEF, NHSL3, NKX1-2, NOL12, NOL6, NPDC1, NSMF, NUP205, NUP88, OGFOD3, P3H1, P4HA2, PAK6, PAM16, PARL, PARP16, PAXX, PBX1, PCDH12, PCID2, PCMT1, PDAP1, PDE8A, PDGFC, PDHA1, PDZK1IP1, PECR, PGAP3, PHAX, PHB1, PHF5A, PHLDA2, PHLDA3, PICALM, PIGH, PIGL, PIN4, PLB1, PLCL2, PLGRKT, PLOD3, PLXNA3, PML, POLR1E, POLR2F, POLR2J3, POLR3B, POMK, PPCDC, PPIA, PPIH, PPIL3, PPIP5K1, PPM1J, PPME1, PPP1R2, PPP3CB, PPT1, PROS1, PRR15, PSMA5, PSMD5, PTCD3, PTMS, PTPRG, PTPRJ, QPCTL, QRSL1, QTRT1, RAB23, RAC3, RAD51B, RBM25, RBM4B, RDH14, RDX, RFC4, RFTN2, RIPK2, RIPK4, RIPOR1, RNASEK, RNF146, RNLS, ROBO3, RPF1, RPP14, RPS19BP1, RPS2, RPS26, RPS27, RPS3A, RPS4X, RRM2, SCFD2, SEC14L1, SEC61G, SEMA5A, SEMA6C, SENP1, SEPHS1, SERPINC1, SESN2, SGCE, SGPP1, SGPP2, SHPK, SHQ1, SINHCAF, SIRT2, SIX1, SKA2, SLC11A1, SLC22A23, SLC24A3, SLC25A12, SLC38A12, SLC46A3, SLC47A2, SLC67A1, SLCO2A1, SMIM12, SMIM3, SMPD1, SNAPC1, SNRK, SNRPD3, SNX9, SORT1, SP4, SPAG16, SPATA25, SPPL2B, SPX, SRI, SRSF7, SSBP1, SSC4D, STAT3, STK17A, STK24, STRN4, STT3A, SUPT16H, TAB3, TAF9, TAGLN, TANC1, TAPBPL, TARDBP, TAS2R43, TATDN2, TATDN3, TBC1D13, TCTN2, TDO2, TDRKH, TEAD3, TEAD4, TFAP2E, THEM4, THNSL1, THRA, TIMCC, TIMELESS, TIMM22, TIMP3, TLCD5, TLN1, TMCC2, TMEM126A, TMEM147, TMEM150C, TMEM161A, TMEM177, TMEM42, TMEM86A, TNFRSF6B, TOMM34, TOMM6, TP53INP2, TP73, TPCN2, TPK1, TRA2B, TRAM2, TRIM13, TRIM45, TRMT2B, TRMT6, TRPM4, TRPV4, TRUB2, TSC22D1, TSC22D4, TSPAN4, TSSK1B, TTC7A, TUT1, TXNDC11, UBA1, UBE2D2, UBTF, UCN2, USP24, VAMP5, VAV3, VSIR, WDR19, WDR33, WDR91, WNK2, ZBED2, ZBTB24, ZC3H10, ZDHHC8, ZER1, ZMYND10, ZNF385A, ZNF418, ZNF438, ZNF671, ZNF710, ZNF740, ZNF774, ZSWIM8
Column: 41388_2019_749_MOESM11_ESM.docx-0-Table_S1_Gene_lists_Genes_downregulated_1
Caption: Supplementary tables

Paper: PMC6756087
